Gene lists read by software from the paper's tables and supplementary files (Rummagene). Names were converted to human gene symbols, whatever the organism studied; row order is not kept.

Genes (77): GOT1L1, GOT1, DPYD, BHMT, BHMT2, SLC1A3, PYCR2, ASS1, ALDH1A1, LGSN, CPS1, ADI1, GAD2, MTHFD1, NOXRED1, GLUL, LOC102724560, AGXT2, AASDHPPT, APIP, SERINC3, MTRR, PLOD3, GLS, DHFR, BCAT2, PSPH, SLC38A1, AASS, CTH, UPB1, ASL, HAO1, DHFR2, PCBD2, ASNSD1, CLN3, MTHFD2L, ENOPH1, GAD1, PYCR1, CBS, SEPHS1, CAD, NAGS, MTHFR, GLUD1, PHGDH, SDS, ALDH18A1, AGXT, ABAT, PAH, SDSL, GOT2, BCAT1, PCBD1, GGT1, GLUD2, HACL2, ASNS, PSAT1, MRI1, OTC, SHMT2, SRR, SERINC5, MTAP, SEPHS2, SHMT1, PYCR3, PARK7, MTR, ATP2B4, GLS2, PLOD2, OAT
Column: Supplementary_Data2.xlsx-Table_SI-Table_SI_α-Ketoglutarate-related_gene_list

Genes (52): RPS6KA2, ULK3, PIK3CA, MAPK1, VEGFB, ULK1, RHEB, VEGFA, PIK3R5, PIK3R2, INS, PIK3CG, AKT3, EIF4E2, ULK2, RPS6KB1, CAB39, STK11, EIF4B, IGF1, EIF4E, PRKAA1, PGF, AKT2, RPTOR, HIF1A, RPS6, PIK3R1, RPS6KA3, EIF4E1B, STRADA, RPS6KA6, PIK3CD, TSC2, RPS6KB2, VEGFD, AKT1, PIK3R3, MLST8, MTOR, DDIT4, MAPK3, RPS6KA1, BRAF, TSC1, PIK3CB, VEGFC, PDPK1, PRKAA2, CAB39L, RICTOR, EIF4EBP1
Column: Supplementary_Data2.xlsx-Table_SI-Unnamed_1

Genes (59): RPS6KB2, MAP2K1, PGK1, TLR4, RPS6KB1, RPS6, PRKCG, MAPK3, IL6, PDHB, PFKM, MTOR, PDHA1, PDHA2, PIK3CD, PGK2, IFNGR2, PIK3R2, INS, SLC2A1, NFKB1, IFNG, PIK3CA, RBX1, VHL, HIF1A, IGF1R, TFRC, IL6R, MAPK1, LDHB, IGF1, LTBR, LDHAL6B, PLCG1, TF, IFNGR1, MAP2K2, HK3, STAT3, LDHA, PIK3R1, NOS3, PIK3CB, PRKCB, PIK3R3, PFKL, PFKP, LDHAL6A, PDK1, SERPINE1, NOS2, NPPA, HKDC1, PRKCA, PLCG2, INSR, VEGFA, LDHC
Column: Supplementary_Data2.xlsx-Table_SI-Unnamed_2

Genes (30): PCK2, MDH1, IDH3B, PDHA2, ACO2, PDHB, IDH2, SDHA, IDH3G, CS, PC, SUCLG1, DLST, DLAT, ACLY, MDH2, FH, SUCLA2, OGDHL, DLD, SDHB, SDHD, SUCLG2, PDHA1, OGDH, IDH3A, PCK1, IDH1, SDHC, ACO1
Column: Supplementary_Data2.xlsx-Table_SI-Unnamed_3

Genes (290): AARS1, TPH1, MTHFS, SRR, MTHFD1, AUH, MTR, TARS2, PHGDH, RIMKLA, GCDH, GCSH, WARS1, ICMT, SLC25A12, LARS2, DARS2, HPD, MTRR, NARS1, NOS3, PARS2, NR1H4, HMGCLL1, AASDH, SDSL, DHFR, HMGCL, EPRS1, SEPHS1, BCKDHA, GLYATL1B, ASNS, CDO1, QDPR, HIBCH, ABAT, MARS1, ADI1, PYCR3, DLD, LARS1, PAH, SLC25A44, ASPG, RARS1, SLC45A2, PYCR2, ETFB, GLYAT, ALDH18A1, ACAT1, TARS1, SLC39A8, NAGS, GOT1, SLC7A7, RIMKLB, ARG2, KYAT3, AMT, PSAT1, FTCD, ALDH1A1, CLN3, CAD, ATCAY, SARDH, BPHL, GART, DDAH1, PCBD1, PRODH2, MECP2, GATC, BLMH, ART4, IARS1, ARG1, GLS2, KARS1, HARS2, CRYM, SDS, SMS, IYD, GOT1L1, ACAD8, ASS1, HNMT, IARS2, CARNMT1, BCKDK, KYNU, ALDH6A1, HOGA1, PRODH, GNMT, DIO1, EARS2, TYR, FN3K, GSS, GLUL, VARS1, BCAT2, ACADSB, IVD, WARS2, QRSL1, KYAT1, UROC1, ASPA, DLST, CTPS1, QARS1, HAAO, GLS, PFAS, GARS1, MCCC1, PPAT, VARS2, AZIN1, HYKK, CSAD, HSD17B10, TTC36, MMUT, ACY1, DGLUCY, HGD, TDO2, PLOD3, HARS1, DCT, ENOPH1, THAP4, LRRC47, ASNSD1, IDO1, ADHFE1, KMO, TPH2, PCCB, CTH, MTHFR, APIP, NOS1, FARS2, ATP2B4, SERINC5, SARS1, AMDHD1, CARS2, ACCSL, AASS, HNF4A, SLC7A11, DARS1, TH, HIBADH, PSPH, HAL, CBS, ASL, GLUD1, UPB1, GGT1, PARK7, ASRGL1, GGT5, DDO, OTC, AZIN2, DBT, ASPNAT, ALDH8A1, CPS1, THNSL2, GAD1, OCA2, BCKDHB, FARSB, GATB, TARS3, PTS, NOXRED1, ATF4, FARSA, BHMT, SLC16A2, GLYATL1, RIDA, DPEP1, GPT2, GFPT1, PM20D1, HPDL, PCBD2, SERINC3, DALRD3, GFPT2, SIRT4, LOC102724560, ALDH5A1, NOX4, ADSS2, ATP7A, CTPS2, GCLC, HAO1, ACMSD, CARS1, ALDH4A1, AARSD1, RARS2, CARNS1, SARS2, INS, AASDHPPT, NIT2, GLDC, MARS2, YARS2, BCAT1, GSTZ1, MCCC2, HDC, DDAH2, DAO, NARS2, SLC1A3, UCP2, IDO2, GOT2, PCCA, PYCR1, CTNS, FAH, HACL2, AGXT2, YARS1, MTAP, SLC25A2, SCLY, SLC25A21, LGSN, SLC25A13, ETFA, AGMAT, AGXT, PLOD2, DHFR2, TAT, DPYD, AADAT, GCLM, MRI1, FPGS, AFMID, GPT, ADSS1, ODC1, ACCS, SHMT2, MTHFD2L, MAT1A, GMPS, BAAT, PEPD, ARHGAP11B, MPST, GCAT, ECHS1, BHMT2, PIPOX, NOS2, OAT, SLC38A1, SEPHS2, GLUD2, IL4I1, NDP, AARS2, ENOSF1, GAD2, SHMT1, MSRA, DDC
Column: Supplementary_Data2.xlsx-Table_SI-Unnamed_4

Genes (50): G6PD, GPX4, ANPEP, IDH1, GSTM2, LAP3, TXNDC12, MGST2, OPLAH, GGT5, GSTK1, GCLM, GSTZ1, GSTM1, RRM2, PGD, IDH2, GPX6, GPX2, GPX7, GSTA4, GSTT2, RRM2B, GSTM5, GPX5, GSTP1, SRM, GSTA2, RRM1, MGST3, GGT1, SMS, GSTM3, GSTM4, GSS, GCLC, GPX3, GSTA3, GSTA1, GSTO2, GPX1, GGT6, GSTO1, GGT7, GSTT1, ODC1, GGCT, GSR, GSTA5, MGST1
Column: Supplementary_Data2.xlsx-Table_SI-Unnamed_5

Genes (62): ADH5, PFKM, HK1, ALDH2, LDHA, PKM, ENO2, PDHA1, ALDOC, HK2, ADH7, ALDOA, PCK2, ACSS2, PDHA2, PGK1, ALDH3B1, FBP1, PGAM2, PGM1, ALDH3A2, ALDH3A1, PGM2, PKLR, PGAM4, GAPDH, PGK2, ADH1A, FBP2, ADH6, PFKP, ADH1B, BPGM, ADH4, G6PC1, ALDOB, ENO1, GCK, TPI1, PFKL, GPI, DLD, LDHAL6A, ALDH7A1, PCK1, G6PC2, PGAM1, LDHC, DLAT, ALDH1A3, GALM, LDHB, AKR1A1, PDHB, HK3, ACSS1, ADH1C, ALDH3B2, ALDH9A1, ALDH1B1, LDHAL6B, ENO3
Column: Supplementary_Data2.xlsx-Table_SI-Unnamed_6

Genes (40): DLAT, PCK2, ACAT1, ACOT12, MDH2, MDH1, ACSS1, GLO1, PKLR, PDHB, PDHA1, HAGH, ACYP1, PKM, ACSS2, PC, ALDH3A2, ALDH2, ACYP2, DLD, AKR1B1, ACACB, ME2, PDHA2, PCK1, ACAT2, ALDH9A1, LDHD, LDHAL6A, LDHB, GRHPR, ME3, ACACA, LDHA, LDHAL6B, ME1, HAGHL, ALDH7A1, ALDH1B1, LDHC
Column: Supplementary_Data2.xlsx-Table_SI-Unnamed_7

Paper: PMC12216808
